Paper: PMC13714246
Source: Rummagene, which extracts columns of genes from supplementary tables. Genes are given as human symbols even where the study used another organism, and not in the table's order.

Column: 41467_2026_78140_MOESM4_ESM.xlsx-Sup_Fig_7-Kinase_profiling
Genes (359): CSNK2A2 MAP4K4 GRK4 STK11 ROCK1 CAMK1G PLK3 RIPK4 LIMK2 CDC42BPB CDK7 NIM1K MAP3K10 TBK1 MAP3K15 MAP2K7 DYRK1A CSNK1G1 MELK PIK3CD NUAK2 LYN CLK3 PRKD1 FYN WNK3 CDK13 ACVR2A TSSK3 NEK11 CASK WEE2 INSRR CSNK1A1L CDK9 TAOK1 CILK1 FRK MARK1 NEK7 MAPK7 LCK TEK ACVR1B TGFBR1 EGFR PRKD2 PTK2B COQ8B CIT PIP5K1C KDR MAPKAPK2 MARK4 CAMK1 CLK4 SRMS EPHA4 PRKG2 STK38L MAPKAPK5 PAK6 PAK2 ACVR1 GSK3A PRKCQ MAP2K3 MAP4K3 SGK2 EPHB2 DYRK2 LIMK1 CHEK1 NTRK3 ACVRL1 CDK17 STK17A PHKG2 NEK6 KIT TEC MYO3B DSTYK SLK SRPK1 MARK3 BMP2K MAP4K2 ERN1 HIPK3 MAP2K1 TAOK2 PLK4 PLK1 MTOR MINK1 LATS2 GSK3B FGFR4 CDK11B HIPK2 MST1 ERBB4 EPHB1 RIOK3 VRK2 NEK1 CAMK2A MERTK MAP3K9 FLT4 STK24 CSNK1G2 AKT2 CSF1R SGK1 EPHB6 MAP3K4 COQ8A BMPR1A PIK3CG MAP3K1 MYLK4 MAP3K3 RET TYRO3 DMPK NTRK2 STK10 NEK5 MAP4K1 TNK2 HASPIN NLK CSK BMPR1B RIPK1 NUAK1 NEK9 EPHB3 CDKL2 PRKCE HIPK4 STK39 CDK8 MET CDK16 STK36 PTK2 STK25 CSNK2A1 MAPK15 PDGFRB WNK1 EPHA5 PIP4K2C PAK5 STK32C NEK10 SYK MAP3K2 TESK1 DDR1 BRSK2 IRAK3 CDK11A RPS6KB1 CHEK2 PAK1 AKT1 MAP2K5 PIM2 FGFR2 DDR2 INSR BMPR2 DAPK1 IGF1R MAP3K20 FGFR1 BRSK1 TLK2 STK32B TNK1 PIK3CA CDK4 PIM1 PIK3C2G EPHA1 PDGFRA CDKL3 MKNK2 BTK TRPM6 PKN1 PRKG1 TXK ERBB3 SIK2 PIKFYVE ZAP70 TNNI3K NEK2 RIPK2 ALK CDK5 PIK3C3 DCLK1 STK26 MUSK AURKB PAK3 GRK3 PRKCD PKN2 PTK6 MAPK3 EPHA3 LTK CAMKK1 MAST1 HCK MKNK1 MAP2K6 HIPK1 STK33 TAOK3 CSNK1G3 MYLK STK35 MARK2 PHKG1 MAP3K13 CLK1 NEK4 PIK3C2B DYRK1B FER BUB1 STK16 MAP3K19 TGFBR2 ULK3 PDPK1 NEK3 SRPK3 CSNK1D PIM3 MST1R AXL PRKX FLT1 MAP2K2 FGFR3 MAP3K11 AKT3 MAP3K6 BLK GAK PRKCI CAMK4 AAK1 ULK2 CDK18 MYLK2 PLK2 EPHB4 STK3 PIP4K2B WNK2 FES MYO3A CDC42BPG DAPK3 IKBKB GRK1 PRKCH IRAK1 SNRK TSSK1B MAK RIOK2 DAPK2 TNIK CLK2 CDK15 FLT3 GRK7 ITK PIP5K1A CDKL1 EPHA7 LRRK2 PI4KB MAP4K5 IKBKE TLK1 CDKL5 ACVR2B ANKK1 MAPK8 MAPK10 GRK2 AURKC CDC42BPA RAF1 CSNK1E PRKD3 SRPK2 CDK14 MAPK9 DCLK2 SGK3 PKMYT1 IRAK4 ERBB2 EPHA6 STK17B CDK3 MAP3K5 CSNK1A1 ULK1 CAMK1D STK32A EPHA2 DCLK3 NTRK1 WEE1 SRC MATK BRAF BMX MAPK1 OSR1 AURKA LATS1 ROCK2 SBK1 CHUK CAMKK2 HUNK PIK3CB CDK2 ABL2 CAMK2D RIOK1 MAP2K4 FGR ROS1 EIF2AK2 EIF2AK1 PAK4 TIE1 EPHA8 SIK3 CAMK2G CAMK2B TTK WNK4

Column: 41467_2026_78140_MOESM4_ESM.xlsx-Sup_Fig_7-Unnamed_1
Genes (389): PRKD3 ACVR2A CIT SBK1 CLK2 COQ8B CDKL1 TEK FGFR1 AXL MAPKAPK2 CDK5 MAP3K10 JAK3 MAP2K4 AAK1 MATK ERBB2 JAK2 DYRK1B TESK1 CLK3 STK17A CSNK1A1 GSK3A MAST1 NEK10 HIPK4 CAMK2A CDK8 PDGFRA MAP3K11 MAPK8 STK10 SGK2 CDKL3 AURKA PAK6 TLK2 MERTK CDKL5 JAK1 NEK5 MAP4K2 PDPK1 PIM1 LIMK2 MARK2 LTK PAK1 CDK11B NUAK2 TSSK1B CAMK2D KDR PLK3 FRK FGFR4 NLK CLK1 STK3 DSTYK BMPR1B PRKAA1 TIE1 STK26 SRPK3 CDK7 FGFR3 PIP4K2B DDR1 SYK PRKG1 CLK4 MAP3K13 EIF2AK1 STK38 PAK4 MTOR TAOK3 MAP3K4 EPHB1 STK35 AURKC PI4KB RPS6KA1 MKNK2 LATS1 INSRR TYK2 TNK1 PHKG2 IKBKE BTK CILK1 PLK1 PKN2 CSNK1G3 PIK3C2B ERBB4 STK39 FLT3 PAK2 LIMK1 MYLK2 ACVR1 MAP3K6 PRKAA2 FGR TGFBR1 HCK FES PHKG1 RAF1 HUNK NEK3 CAMK1 MAP3K5 RIOK2 ULK2 BUB1 PRP4K PIK3CD FLT1 HIPK2 BMP2K TGFBR2 MST1R RPS6KA2 CAMK2B TTK BMPR2 MYLK CDC42BPA MET IRAK1 WNK3 RIOK1 CSNK1D PIP4K2C PNCK MINK1 EPHB6 PTK6 MAPK13 DAPK2 SIK2 RPS6KA6 GSK3B RIPK1 EGFR MAPK11 PRKACA SGK1 CDC42BPG WEE1 DDR2 MAP3K19 PRKCQ FYN MARK4 LRRK2 CSNK1G2 EPHA2 ITK MAPK12 SIK1 NEK1 CAMK1D EPHA8 GAK ROCK2 DMPK CSNK1G1 EPHA4 HIPK3 DCLK3 TNIK STK17B MAP2K2 RPS6KB1 INSR PIM2 BRSK2 WNK4 MAP2K1 HIPK1 STK36 AKT3 MUSK CDK18 RIOK3 DCLK2 MAPK3 PDGFRB ULK3 NEK2 EPHB3 SRMS MAPK7 MAP3K7 EPHA6 AKT2 GRK3 PRKCH MAP3K2 BMPR1A RIPK4 TNK2 STK11 SRPK2 ACVRL1 MAP2K3 CDK2 MYO3A SRC AKT1 DYRK1A MAPK1 PTK2 NTRK2 CDK17 MAP4K4 ACVR2B CHEK1 TBK1 FER MARK1 COQ8A WNK2 TAOK2 AURKB MYLK4 PIP5K1C STK33 KIT CDC42BPB MAPK15 TNNI3K STK32A CHEK2 MAPK9 DYRK2 DAPK1 STK24 FGFR2 PKN1 SLK TXK IRAK4 PRKD2 CSK STK32B CAMKK2 OXSR1 MAP2K7 GRK7 HASPIN YES1 CDK13 STK32C RIPK2 IRAK3 PIM3 PAK3 MAP4K5 EPHA7 CAMK1G BMX NTRK1 TRPM6 IGF1R PAK5 MAPK6 SNRK CSNK1A1L CDKL2 WEE2 MAP3K15 PIK3C3 TLK1 MAP2K6 NTRK3 BRAF NUAK1 NEK7 PRKCE MAP3K14 MAP3K3 PRKD1 MAP2K5 RPS6KA3 MAP3K12 DAPK3 CDK4 PLK4 MAPK10 RET TAOK1 PRKCI NEK6 MAK EIF2AK2 MAP4K3 SGK3 FLT4 PIKFYVE ALK PRKACB ABL2 PIP5K1A PLK2 CDK19 PIK3CB MYO3B BRSK1 MAP3K20 PRKX PRKG2 CDK3 PRKCD IKBKB MYLK3 GRK2 TYRO3 PIK3CG PTK2B MELK LATS2 TEC MAP3K1 LCK WNK1 ACVR1B STK25 GRK1 NEK9 ERBB3 RPS6KA5 EIF2AK4 CDK14 PIK3C2G ABL1 MAPK4 CSNK1E SRPK1 RPS6KA4 GRK4 MAP3K9 MAPKAPK5 ANKK1 CASK CAMKK1 CDK15 ERN1 ZAP70 CAMK4 ROCK1 NEK4 CSNK2A2 MAPK14 MARK3 PIK3CA STK38L MAP4K1 CAMK2G CSNK2A1 VRK2 MKNK1 ROS1 STK16 EPHA5 PKMYT1 EPHB2 EPHA1 LYN CDK11A CSF1R CDK9 EPHB4 CHUK EPHA3 TSSK3 ULK1 NEK11 DCLK1 CDK16 STK4 BLK
